Gene lists read by software from the paper's tables and supplementary files (Rummagene). Names were converted to human gene symbols, whatever the organism studied; row order is not kept.

Genes (11): ANG, CD180, CFLAR, GPR173, INHBE, MAPK6, MDK, MSL1, PI4KA, RGN, UBC
Column: 40104_2024_Article_1054.nxml-Table_1-Primer_target

Genes (140): ACTA2, AGAP2, AICDA, AK7, ANG, ARHGAP25, ATP12A, B3GAT2, BEX3, CAAP1, CBX7, CCR10, CD180, CD248, CD34, CDK2AP2, CEP41, CFAP418, CFAP92, CIAO2B, CIDEC, CLDN14, COX5A, CRISPLD1, CRYZ, CSTB, CTF1, CYP24A1, DES, DLGAP4, DLK1, DLK2, DPEP2NB, DPY30, DRAP1, DRD2, EGR2, ENTPD1, EPHX4, EPSTI1, FANCL, FAU, FOXD3, FOXL1, FPGT, GARIN5A, GATA6, GLT8D2, GNAT2, GON7, GPR135, GRK7, H2AC18, H2AC19, HBZ, HNRNPA1, IK, IL12RB1, IL2RG, INHBE, INO80C, KCNA1, KCTD4, KITLG, KLF2, KLK9, LMTK1, LPCAT3, LRIT3, LRP1B, LRRC3B, LRRC49, LRRC71, LSP1, LTB4R2, LYPD8, MARCHF10, MDK, MPP3, MYL11, NCCRP1, NDUFB4, NEK11, NKAP, NPFFR2, NR1D1, NSUN7, ODAD3, ODAM, OTOP1, PFDN6, PGAP2, PGBD5, PGR, PIGB, PON1, POU2AF3, PPM1N, PRKCG, PROP1, PRSS51, PURB, RASGEF1C, RGN, RHBDL1, RNF17, RP9, RPL36A, RPL36AL, RPL37, RPLP1, RPS12, RPS28, RXRG, SALL4, SART1, SFTPD, SGCA, SLC22A13, SLC25A35, SLC6A12, SMIM43, SNTG1, SP5, SPAG7, SPIC, STAP1, TAF15, TDRD6, TFCP2L1, THEMIS2, TMSB10, TNFRSF11A, TNFRSF11B, TPGS2, WDR64, WDR93, WIPF3, ZGLP1, ZNHIT1
Column: 40104_2024_1054_MOESM2_ESM.xlsx-Sheet1-Unnamed_1

Genes (27): ADORA2A, ANG, CEBPB, DRD2, EGR2, EGR3, ESR1, FLNA, FST, GPC2, HOXB2, HSD17B2, INHA, KAT2B, KIT, KITLG, KLF9, MDK, NCS1, OVGP1, PARP14, PGR, PROP1, PTN, RNASE4, RNH1, STAP1
Column: 40104_2024_1054_MOESM6_ESM.xlsx-Arkusz1-Supplementary_File_6_Complete_list_of_gene_interactions_generated_by_GeneMania

Genes (26): ANG, CAAP1, CD248, CEBPB, DRD2, EGR2, ESR1, FST, HOXB2, INHA, INHBE, KAT2B, KIT, KLF2, KLF9, LMTK1, MDK, NCS1, OVGP1, PGR, PROP1, PTN, RGN, RNASE4, RNH1, STAP1
Column: 40104_2024_1054_MOESM6_ESM.xlsx-Arkusz1-Unnamed_1

Paper: PMC11232246
